Paper: PMC13711757
Source: Rummagene, which extracts columns of genes from supplementary tables. Genes are given as human symbols even where the study used another organism, and not in the table's order.

Column: 40478_2026_2466_MOESM4_ESM.xlsx-sheet1-Gene
Genes (28): BRAF, KMT2C, PDGFRA, MYCN, KMT2D, MYBL1, IDH1, H3-3A, KRAS, EZHIP, SMARCA4, NF2, PTCH1, FGFR1, NTRK2, ATRX, TERT, ZFTA, TP53, NF1, CTNNB1, DDX3X, GFI1, ALK, FGFR3, EGFR, ELP1, MYB
